Source: Rummagene, which extracts columns of genes from supplementary tables. Genes are given as human symbols even where the study used another organism, and not in the table's order.

Genes (14): ACTB AHI1 ANXA3 CAV1 CCND1 DKK1 GAPDH HPRT1 IL11 PRKX PTGS2 SFRP4 STC1 TGFBR3
Column: jcm-11-00073.nxml--Gene
Caption: 15 genes, which were described and analyzed in CCs and GCs, are shown in **Table 2**  Fold change in expression ratio, Entrez gene IDs, corrected p-values, and mean values of the fold change ratio of the 15 selected genes expressed in CCs and GCsCCsTGFBR3HMGB1ARF6LOC100996643CAV1ANLNSFRP4ANXA3DKK1CCND1STC1GCsPTGS2PRKXAHI1IL11ITGA3

Genes (15): AHI1 ANLN ANXA3 ARF6 CAV1 CCND1 DKK1 HMGB1 IL11 ITGA3 PRKX PTGS2 SFRP4 STC1 TGFBR3
Column: jcm-11-00073.nxml--Gene_Symbol

Paper: PMC8745700
